Paper: PMC12915120
Source: Rummagene, which extracts columns of genes from supplementary tables. Genes are given as human symbols even where the study used another organism, and not in the table's order.

Column: ADVS-13-e18706-s003.xls-Gene_Correlations-LUSC
Genes (1718): AADAC, AASDHPPT, ABCA5, ABCB10, ABCB6, ABCC5, ABHD16B, ABRACL, ABRAXAS1, ABT1, ACAP2, ACAP3, ACAT1, ACBD6, ACIN1, ACO1, ACOT11, ACOT13, ACOT7, ACP1, ACSS2, ACTB, ACTL6A, ACTN1, ACTR3, ACTR6, ACVR1, ADAM17, ADAM23, ADAMTS14, ADAMTS2, ADGRG1, ADGRL3, ADH7, ADO, ADRM1, ADSS2, AEBP1, AGAP3, AGBL5, AGK, AGL, AGPAT2, AGRN, AGTRAP, AHCY, AHNAK, AHNAK2, AIF1L, AKAP7, AKR1A1, AKR1B10, AKR1C1, AKR1C2, AKR1C3, ALDH1A1, ALDH5A1, ALDH9A1, ALG12, ALG13, ALPL, ALS2CL, AMDHD2, AMZ2, ANAPC13, ANAPC16, ANAPC7, ANGEL2, ANK3, ANKDD1A, ANKEF1, ANKLE2, ANKRA2, ANKRD11, ANKRD37, ANKRD49, ANO1, ANO10, ANO5, ANXA7, AP3M1, AP5Z1, APH1A, APOL4, APP, APPBP2, APPL2, APTX, ARB2A, AREL1, ARFGAP1, ARFRP1, ARHGAP1, ARHGEF1, ARHGEF17, ARHGEF18, ARID2, ARL5A, ARMC7, ARPC1B, ARPC5, ARSA, ARSJ, ARV1, AS3MT, ASAP2, ASB3, ASB8, ASB9, ASCC1, ASF1A, ASNSD1, ASTE1, ATAD1, ATAD2B, ATF1, ATF6, ATG2A, ATG9A, ATL2, ATP10A, ATP13A2, ATP23, ATP2C2, ATP5F1A, ATP5F1B, ATP5MC1, ATP6V0E2, ATP6V1E2, ATP9A, ATPAF1, ATRAID, AXIN1, B3GALNT1, B3GNT5, B3GNT9, B4GALT6, BARD1, BAX, BCAS2, BCDIN3D, BCL2L2, BCR, BDKRB1, BDNF, BET1L, BHLHE40, BHLHE41, BICDL2, BIRC5, BLMH, BLOC1S3, BLTP1, BLZF1, BMERB1, BMP1, BNC1, BOD1, BOK, BOP1, BORCS6, BRD1, BRIP1, BRMS1, BROX, BTBD8, BTF3L4, BTG2, C11orf68, C12orf76, C17orf58, C17orf75, C18orf32, C1QBP, C1QTNF12, C1orf116, C1orf21, C1orf52, C1orf56, C2orf42, C2orf68, C2orf76, C4orf46, C5orf22, C5orf34, C6orf120, C9orf72, CAAP1, CAB39, CACYBP, CALCOCO2, CALCRL, CALD1, CALHM5, CALM2, CAP1, CAPN15, CAPN5, CASP6, CAVIN1, CBLL1, CBR1, CBR3, CBX1, CCDC12, CCDC121, CCDC125, CCDC138, CCDC167, CCDC50, CCDC61, CCDC85B, CCDC9, CCDC9B, CCL11, CCL22, CCM2, CCN1, CCNC, CCNT1, CCS, CCT3, CCT5, CCT6A, CCT7, CD151, CD248, CD276, CD70, CD82, CDC14A, CDC26, CDC27, CDC37L1, CDC40, CDC42BPG, CDC50B, CDC5L, CDC7, CDH13, CDH3, CDK1, CDK10, CDK11A, CDK2, CDK4, CDK5, CEACAM19, CEBPB, CEBPG, CEBPZ, CEMP1, CENPA, CENPL, CENPO, CENPQ, CEP170B, CEP20, CEP57, CEP70, CEP76, CEP95, CERCAM, CES1, CFAP36, CFL1, CH25H, CHAF1B, CHI3L2, CHIC2, CHMP1A, CHMP5, CHST11, CHSY1, CIAO1, CIBAR1, CISD1, CKAP2, CKAP4, CLCC1, CLCN7, CLDN19, CLDN8, CLDND1, CLEC11A, CLGN, CLINT1, CLK3, CLK4, CLSTN1, CLTB, CMIP, CNIH4, CNKSR1, CNN2, CNOT12, CNOT9, CNST, CNTLN, CNTN1, CNTN2, CNTNAP2, COA5, COA6, COBLL1, COG2, COG6, COIL, COL12A1, COL15A1, COL16A1, COL1A1, COL1A2, COL3A1, COL4A1, COL4A2, COL5A1, COL5A2, COL5A3, COL6A1, COL6A2, COL6A3, COMMD2, COP1, COPB1, COPS3, COQ5, COX11, COX7A2L, CPA4, CPSF3, CRBN, CREB3L1, CREG1, CRELD2, CRIP2, CRIPT, CRNKL1, CRYBG2, CSGALNACT1, CSPG4, CST6, CSTF2T, CTHRC1, CTNNAL1, CTPS2, CTTN, CUL1, CUL4B, CUL5, CUTC, CWF19L1, CXCL17, CXXC5, CYB5R3, CYB5R4, CYP20A1, CYP26A1, CYP2R1, CYP4F11, CYP4F3, CYREN, CYRIA, CYSLTR2, DAAM1, DAGLB, DAP3, DAPK3, DARS1, DAZAP2, DBNL, DBR1, DCAF10, DCAF12, DCAF6, DCBLD1, DCTN3, DCTN4, DDX1, DDX20, DDX41, DDX5, DDX50, DDX52, DDX59, DEDD2, DENND6B, DGAT1, DGKA, DGKE, DHCR7, DHX36, DHX38, DHX40, DHX57, DHX9, DIMT1, DIO2, DIPK2A, DLAT, DLG1, DLGAP4, DMAC1, DMAC2L, DMRT2, DMWD, DNA2, DNAH14, DNAH17, DNAJA1, DNAJB2, DNAJC17, DNAJC27, DNAJC30, DNAJC5, DNAJC9, DNM2, DNMT3A, DPH5, DPY30, DPYSL4, DRAM2, DRAP1, DRG1, DSE, DTL, DTNB, DTNBP1, DTX2, DUOX2, DUOXA1, DUOXA2, DUSP2, DUSP5, DUSP7, DVL1, DYM, DYNC2LI1, E2F6, ECD, ECI2, EEF1D, EEIG2, EFCAB7, EFHD2, EFNB1, EFNB2, EGF, EGR1, EGR2, EGR3, EHBP1L1, EHD1, EHD2, EHD4, EHF, EIF1AD, EIF1AX, EIF1B, EIF2AK2, EIF2B1, EIF4A2, EIF4A3, EIF4H, EIF5, EIPR1, ELAC1, ELP2, ELP5, EML2, EML3, ENTPD2, EPCAM, EPHA2, EPHA3, EPHB4, EPHX1, EPM2A, EPPK1, EPRS1, EPS8, EPS8L1, ERF, ERICH5, ESRP2, ESRRA, ETHE1, ETNK2, EXOC6, EXOSC3, EXTL3, EZH2, F2RL1, F8, FADD, FAHD2A, FAHD2B, FAM111B, FAM13B, FAM167A, FAM171B, FAM20B, FAM20C, FAM234A, FAM32A, FAM8A1, FAP, FASTKD3, FASTKD4, FBLIM1, FBLN7, FBRS, FBXL18, FBXL5, FBXL6, FBXO2, FBXO27, FBXO28, FBXO30, FBXO31, FBXO46, FBXO5, FBXO9, FDXACB1, FECH, FEZ2, FGFR1, FH, FHDC1, FHIP2B, FHL3, FIG4, FIRRM, FKBP14, FKBP2, FKBP9, FLNA, FLNB, FLRT2, FOS, FOSL1, FPGT, FRMD6, FRMD8, FSAF1, FSCN1, FTSJ3, FUNDC2, FURIN, FUT6, FYB1, FYTTD1, GABPB1, GALK1, GALNT10, GALNT5, GAS2L1, GCFC2, GCH1, GCNT1, GCNT2, GDF11, GEMIN4, GEMIN6, GEN1, GFM2, GFOD2, GFPT2, GGCT, GGT5, GHITM, GJB2, GJB3, GJB4, GLA, GLE1, GLG1, GLI3, GLO1, GLOD4, GLS, GLYR1, GMCL1, GMNN, GMPS, GNA13, GNAI2, GNAL, GNB2, GNG10, GNPAT, GNPTG, GOLGA7B, GORAB, GOSR2, GPALPP1, GPATCH11, GPM6B, GPN1, GPN3, GPR162, GPR176, GPR68, GPX2, GRAMD2B, GREM1, GRHPR, GRINA, GRK2, GSR, GTF2B, GTF2E1, GTF3C2, GUCY1A1, GXYLT1, H3-3A, HACD3, HACL1, HADHA, HADHB, HAS3, HAUS1, HAUS5, HAX1, HBEGF, HCAR3, HDAC2, HDHD3, HDLBP, HECTD3, HELZ2, HEPH, HERPUD2, HFE, HHEX, HIF1A, HINT1, HIP1R, HIVEP2, HLF, HMGN2, HMGN4, HMGXB4, HNRNPC, HNRNPF, HNRNPLL, HOMER2, HOPX, HOXA4, HOXB13, HR, HRH1, HSD17B11, HSF2, HSPA14, HTRA1, HUS1, IAH1, ICA1L, ID2, IDH1, IER2, IFFO1, IFT20, IFT74, IFT81, IGF1, IL11, IL18, IL1B, IL1R1, IL1RN, IL34, IL4R, ILF2, INF2, INIP, INO80, INTS1, INTS7, IPMK, IPO11, IPO5, IQCB1, IRAK1BP1, IRAK4, IRGQ, IRX2, ISLR, ITGA5, ITGAE, ITGB1, ITGB1BP1, ITGB3BP, ITGB6, ITPR3, ITPRIP, IVL, JADE2, JMJD8, JOSD2, JUN, JUNB, KANSL2, KBTBD2, KCNN4, KCTD11, KCTD20, KCTD3, KCTD5, KDM2A, KDM7A, KIAA0513, KIAA1191, KIAA1217, KIF13A, KIF13B, KIF1C, KIF21A, KIFC3, KLC3, KLF10, KLF11, KLF13, KLF6, KLF7, KLHL13, KLHL23, KLHL24, KLHL25, KLHL9, KLK13, KLK5, KLK6, KLK7, KMT2E, KPNA2, KPNA3, KRT36, KRTCAP3, KTI12, L3HYPDH, L3MBTL4, LAMB2, LAMC2, LAMP1, LCLAT1, LDAH, LDHA, LDLR, LEO1, LGALS1, LGTN, LIF, LIN9, LIPG, LIPT1, LMF2, LMO4, LOXL2, LPIN2, LRP10, LRPPRC, LRRC15, LRRC8A, LRRFIP1, LRRN2, LSM14A, LSM2, LTAP1, LTB4R2, LTBP2, LTBR, LY6D, LYPD5, LYPLA1, LYPLAL1, LYRM1, LYRM2, LYSMD1, MAB21L4, MACF1, MACROH2A2, MAD1L1, MAFF, MAMLD1, MANEA, MANF, MAOB, MAP3K11, MAP3K6, MAP3K9, MAP4, MAP4K3, MAP4K4, MAP7D1, MAPK11, MAPKBP1, MAPRE3, MARK2, MARK4, MATN2, MATR3, MCC, MCFD2, MCM9, MCRS1, MCTP1, ME1, MEAK7, MED28, MED30, MED31, MEGF10, MEGF9, MEMO1, MERTK, METAP2, METTL18, METTL2A, METTL2B, MFGE8, MFRP, MFSD12, MFSD2A, MIA2, MICALL2, MIDEAS, MIF4GD, MINPP1, MIS12, MISO1, MKS1, MMP14, MMP2, MMS22L, MMUT, MOB1A, MOB1B, MOB2, MOB4, MOCS2, MON1A, MORN2, MPC2, MPHOSPH9, MPPE1, MRAP2, MRC2, MRE11, MRM3, MROH6, MRPL10, MRPL3, MRPL33, MRPL45, MRPL54, MRPL58, MRPS14, MRPS16, MRPS17, MRPS22, MRPS23, MRPS30, MRPS7, MRS2, MRTFA, MSANTD4, MSH2, MSH6, MTA3, MTARC1, MTIF2, MTNAP1, MUC15, MUC16, MVD, MVP, MYG1, MYH9, MYO18A, MYO1B, MYO1D, MYO1E, MYO3A, NAA20, NADK2, NAE1, NAGPA, NARF, NAV2, NBAS, NBEAL2, NBL1, NBPF1, NCAPG, NCBP1, NCK2, NCLN, NCOA1, NCR3LG1, NDEL1, NDUFAF7, NDUFB4, NDUFB5, NDUFB6, NEK1, NELFE, NEMF, NFAT5, NFU1, NHERF1, NHERF2, NID2, NIF3L1, NIPAL4, NKAIN2, NKAPD1, NKIRAS1, NLGN4Y, NME1, NNT, NOCT, NOD1, NOL10, NOL11, NOP9, NPAS2, NPAT, NPEPPS, NPM1, NPTN, NQO1, NR1D1, NR2C2AP, NRIP1, NRIP3, NSF, NSL1, NSUN7, NT5C3B, NTN1, NTPCR, NUAK1, NUB1, NUDCD2, NUDCD3, NUDT19, NUDT2, NUDT22, NUF2, NUMB, NUP133, NUP43, NUP85, NUP88, NVL, NXF1, OAF, OGDH, OGFR, OLA1, OLFML2B, OPA3, ORC2, ORC3, ORC4, ORMDL3, OSBPL10, OSBPL2, OSER1, OSGEPL1, OTUD5, OVOL1, OXA1L, P2RY2, P4HA2, PABPC4L, PACC1, PACRGL, PACS1, PAIP1, PANX1, PAPPA, PARP1, PARP10, PARS2, PBX1, PCBD1, PCBP2, PCCB, PCDHGA10, PCDHGB5, PCDHGB7, PCDHGC3, PCGF5, PCID2, PCNP, PCNX1, PCTP, PCYT1B, PDCD2, PDCD2L, PDCD6, PDCL, PDCL3, PDE4D, PDE6B, PDGFA, PDGFB, PDGFRA, PDGFRB, PDIA3, PDLIM2, PDLIM7, PDPK1, PDXK, PDZK1IP1, PEDS1, PEX12, PEX14, PEX19, PFN2, PGAP6, PGD, PGLYRP4, PHF5A, PHKA1, PHLDA3, PHRF1, PIAS2, PIEZO1, PIGC, PIGF, PIGN, PIK3C2A, PIK3CA, PIM3, PIMREG, PINK1, PITPNM1, PJA1, PKD1, PLA2G15, PLA2G4A, PLAA, PLAUR, PLCB3, PLCH1, PLEC, PLEKHG3, PLEKHM2, PLEKHN1, PLGRKT, PLIN3, PLK3, PLOD3, PLSCR3, PLXDC1, PLXNA1, PLXNA3, PLXNB2, PM20D2, PMEL, PMEPA1, PNO1, PNPO, PNPT1, POC1B, PODXL2, POGK, POGLUT1, POLA1, POLE3, POLG, POLI, POLR1G, POLR2D, POLR2I, POLR3C, POLR3F, POPDC3, POSTN, POT1, POU2AF3, PPARD, PPFIA1, PPHLN1, PPL, PPM1D, PPP1CB, PPP1CC, PPP1R12B, PPP1R13L, PPP1R14B, PPP1R15A, PPP1R2, PPP1R2B, PPP2R1B, PPP2R2B, PPP2R5A, PPP2R5B, PPP3R1, PPP4R3B, PPP6C, PPP6R2, PRDM1, PRDX1, PRDX6, PREPL, PRIM1, PRKAG1, PRKAG2, PRKCH, PRKD2, PRKD3, PRNP, PRPF4, PRPSAP1, PRPSAP2, PRR14, PRSS22, PRSS8, PRTFDC1, PRUNE1, PRXL2C, PSIP1, PSMA1, PSMA5, PSMB3, PSMB4, PSMD12, PSMD5, PTAR1, PTDSS1, PTGES3, PTGR3, PTK6, PTPN1, PTPN12, PTPN23, PTPN4, PTRHD1, PTS, PUM2, PURB, PUS7L, PVR, PXN, RAB10, RAB11FIP1, RAB22A, RAB5IF, RAB6B, RABEPK, RAD1, RADX, RALGPS2, RANBP6, RANGAP1, RARS2, RASA4, RB1CC1, RBBP4, RBBP7, RBBP9, RBM11, RBM18, RBM23, RBMX, RCC1L, RCE1, RCL1, RCOR3, RDH11, RDH14, RDH16, RDX, RELT, REPS1, RFC4, RFC5, RFXAP, RHBDD2, RHBDF1, RHBDF2, RHCG, RHEB, RHOT1, RIMS3, RIN1, RIPK4, RIPOR1, RIT1, RLIG1, RMI1, RNASE7, RNASEH1, RND2, RNF115, RNF13, RNF130, RNF14, RNF144A, RNF157, RNF167, RNF2, RNF38, RNFT1, RNPEPL1, ROCK2, RP2, RP9, RPA1, RPA2, RPAIN, RPAP2, RPAP3, RPP30, RPP40, RPRD1A, RPS10, RPS6KA4, RPS6KA6, RPS6KC1, RPS7, RRAGD, RRAS, RRAS2, RRBP1, RRM2, RTL8B, RUNX1, RWDD2A, RYK, S100A7, S100A7A, S100A8, SACK1H, SAMD12, SAMD5, SAMTOR, SAP18, SBF1, SBNO2, SBSN, SCAF11, SCAI, SCAMP2, SCAND3, SCML2, SCN2B, SCNM1, SCRN1, SCYL1, SCYL3, SDE2, SDF4, SDHAF1, SDHC, SDHD, SEC14L2, SEC22A, SEH1L, SELENOH, SELENOI, SELENOT, SEMA3C, SEMA6C, SEMA7A, SENP1, SENP2, SENP3, SEPTIN11, SERAC1, SERGEF, SERINC2, SERINC3, SERPINE1, SETD2, SF3B6, SFT2D2, SFXN1, SFXN3, SGK3, SH3BGRL3, SH3D19, SH3PXD2B, SHFL, SHISA5, SHPRH, SIMC1, SIPA1L1, SIRT1, SIRT5, SKA1, SKA3, SKIC8, SKP2, SLBP, SLC10A3, SLC12A4, SLC16A2, SLC17A9, SLC19A2, SLC25A16, SLC25A36, SLC25A37, SLC25A5, SLC25A51, SLC27A4, SLC30A6, SLC35A3, SLC35A5, SLC35D2, SLC35F5, SLC35G1, SLC35G2, SLC38A9, SLC39A13, SLC40A1, SLC52A2, SLC66A3, SLC75A1, SLC7A1, SLC9A1, SLC9A8, SLC9A9, SMAD2, SMAD4, SMAD5, SMARCAD1, SMARCD2, SMARCE1, SMC6, SMG8, SMG9, SMIM11, SMIM7, SMO, SMTN, SMU1, SNAP47, SNAPIN, SNRNP27, SNRNP40, SNRNP70, SNRPC, SNRPE, SNRPG, SNX17, SNX33, SNX4, SOD1, SOST, SPARC, SPART, SPAST, SPATC1L, SPATS2L, SPG7, SPINT1, SPR, SPRTN, SPSB4, SPTSSA, SPTY2D1, SREBF1, SRP9, SRPK1, SRPRB, SRSF12, SRSF3, SRSF7, SRXN1, SSBP1, SSH3, SSPN, SSR2, SSX2IP, ST14, ST6GAL2, STAMBP, STARD7, STAU2, STEAP3, STK10, STK25, STK26, STK38L, STMN1, STOML2, STRADA, STRADB, STRBP, STRN, STX4, STXBP4, SUCLG1, SUGCT, SUMF1, SUMF2, SUMO2, SUPT4H1, SUPT7L, SUPV3L1, SV2B, SWT1, SYNC, SYNPO, SYT12, SYT7, SYVN1, TACO1, TADA1, TADA2A, TAF11, TAF1B, TAF1C, TAF6, TALDO1, TANGO6, TAOK2, TARBP2, TATDN3, TBC1D17, TBC1D7, TBCCD1, TBCE, TBL3, TBP, TBPL1, TCEA1, TCEAL1, TCF25, TCF7L2, TCIRG1, TCP1, TCTN1, TDG, TDP2, TDRD7, TEFM, TELO2, TEP1, TEX30, TFAM, TFB2M, TFDP2, TFEB, TGFB1, TGFB1I1, TGM1, THAP4, THAP5, THAP6, THOC3, THOC7, THUMPD2, THY1, TIA1, TICAM1, TIMELESS, TIMM21, TIPRL, TIRAP, TLCD5, TLE3, TLK2, TLNRD1, TLR1, TMBIM1, TMED9, TMEM100, TMEM106B, TMEM106C, TMEM116, TMEM144, TMEM147, TMEM14A, TMEM18, TMEM182, TMEM183A, TMEM184B, TMEM209, TMEM216, TMEM218, TMEM230, TMEM245, TMEM255A, TMEM267, TMEM38B, TMEM79, TMOD3, TMPO, TNFRSF12A, TNFRSF1A, TNIP1, TNPO1, TOB2, TOLLIP, TOM1L1, TOMM20, TOMM22, TOMM40, TOMM5, TOPORS, TOR1AIP1, TOR1AIP2, TOR3A, TPD52L2, TPGS2, TPM1, TPMT, TPRKB, TRA2B, TRABD, TRAFD1, TRAM1L1, TRAPPC12, TRAPPC14, TRIAP1, TRIB1, TRIM38, TRIM47, TRIM59, TRIM68, TRIP10, TRIP6, TRMT10A, TRMT13, TRMT2B, TRMT61B, TRPM4, TSEN15, TSHZ1, TSHZ2, TSNAX, TSPAN33, TSPAN7, TSPAN9, TSPY4, TSR3, TSTD2, TTC21B, TTC27, TTC33, TTC39A, TTC39B, TTC4, TTC9, TTK, TTPAL, TUB, TUBA4A, TUBB6, TUBE1, TWF1, TWF2, TXN, TXNL1, TXNRD1, TYMP, TYW5, UBA2, UBALD1, UBE2A, UBE2E1, UBE2N, UBE2R2, UBE2T, UBXN2A, UBXN4, UGT1A10, UNC119, UNC50, UNC5B, UNG, UNK, UQCC6, UQCRC2, URB2, URGCP, USP21, USP28, USP30, USP33, USP39, UST, UTP18, UTP3, UTP6, VAMP7, VASP, VCAN, VCF1, VDAC2, VDAC3, VEZF1, VLDLR, VMA21, VPS18, VPS26A, VPS29, VPS72, VPS8, VPS9D1, VSIG10, VTA1, WDCP, WDR35, WDR43, WDR59, WDR70, WDSUB1, WHAMM, WSB2, WWP2, XK, XPR1, XYLT1, YAF2, YARS1, YIPF4, YKT6, YPEL5, YWHAE, YWHAQ, ZBED11, ZBED4, ZBED5, ZBTB14, ZBTB24, ZBTB26, ZBTB33, ZBTB38, ZBTB39, ZBTB41, ZBTB5, ZBTB6, ZBTB7A, ZC3H10, ZC3H12A, ZCCHC7, ZCCHC8, ZCRB1, ZDHHC13, ZDHHC2, ZDHHC7, ZFAND1, ZFAND4, ZFAND5, ZFAND6, ZFP14, ZFP30, ZFP36L1, ZFP82, ZFP90, ZFR, ZFX, ZFYVE26, ZGPAT, ZHX3, ZKSCAN3, ZKSCAN4, ZMAT3, ZMIZ2, ZNF124, ZNF181, ZNF184, ZNF205, ZNF207, ZNF232, ZNF239, ZNF24, ZNF260, ZNF276, ZNF280C, ZNF30, ZNF302, ZNF32, ZNF367, ZNF420, ZNF433, ZNF443, ZNF461, ZNF469, ZNF485, ZNF507, ZNF510, ZNF512, ZNF519, ZNF557, ZNF565, ZNF566, ZNF567, ZNF598, ZNF599, ZNF622, ZNF627, ZNF639, ZNF669, ZNF674, ZNF71, ZNF713, ZNF746, ZNF792, ZNF800, ZNF844, ZNF879, ZNHIT3, ZRANB2, ZSCAN16, ZSCAN26, ZSWIM4, ZW10, ZWINT, ZXDC
